Source: Rummagene, which extracts columns of genes from supplementary tables. Genes are given as human symbols even where the study used another organism, and not in the table's order.

Genes (8): ACLY, COASY, DCAKD, PANK1, PANK2, PANK3, PPCDC, PPCS
Column: 41589_2022_1172_MOESM5_ESM.xlsx-fig4a_cytosol-overexpresson

Genes (8): COASY, DCAKD, NUDT8, PANK1, PANK2, PANK3, PPCDC, PPCS
Column: 41589_2022_1172_MOESM5_ESM.xlsx-fig4b_mito-overexpresson

Paper: PMC9974488
